Paper: PMC4178211
Gene lists read by software from the paper's tables and supplementary files (Rummagene). Names were converted to human gene symbols, whatever the organism studied; row order is not kept.

Column: 2049-3002-1-11-S2.xls-DE_genes-HGNC
Caption: RNA-seq reads obtained (Additional file **2**)  Additional file 2: Table S1Raw sequencing data together with the 521 genes differentially expressed among the two groups of samples (OST-93, OST-93ND1)  Click here for file
Genes (462): ABCB10, ABL2, ACTB, ADAT2, ADD3, ADGRE2, ADH5, ADSS2, AFF4, AGAP5, ALG6, ALKBH3, AMOTL1, ANKRD10, ANKRD13A, ANKS1A, AP2S1, AP5M1, APMAP, APTX, ARG2, ARHGAP11A, ARMH3, ARRDC3, ASTN2, ATF7, ATG14, ATP11C, ATP5PB, ATP6V0A1, AZIN1, B2M, BABAM1, BBS4, BCAT2, BCL2, BCL6, BDP1, BET1, BLMH, BRCA1, BTG1, BZW2, C19orf53, CA12, CACNA1D, CADM1, CALU, CAMK2D, CAMK2N1, CAMKMT, CAPN7, CAPNS1, CASD1, CD55, CD63, CD99, CDC50A, CDK5RAP1, CEP350, CFL2, CHD7, CHMP2B, CHST6, CITED2, CLDN12, CNDP2, CNST, COL6A1, CPE, CRBN, CREM, CRIP1, CUL4A, CYB5A, DCLRE1C, DDR1, DDX27, DDX31, DDX56, DENND6A, DHRS3, DLGAP5, DNAAF9, DNAJA4, DNAJB9, DNAJC1, DNAJC7, DNAJC9, DNTTIP1, DOCK3, DPAGT1, DRAM2, DSC2, DUSP18, DVL1, E2F6, EDC3, EIF2S1, EIF3K, ELL2, ENAH, ENPP4, EPAS1, EPHA4, ERCC1, ERP29, ERRFI1, ESM1, ETFA, EXOC2, EYA4, FAM199X, FAM91A1, FBLIM1, FBXL18, FBXO22, FBXO30, FBXO32, FBXO9, FERMT2, FGFR1OP2, FHOD1, FNBP1, FNIP1, GAB2, GADD45A, GAPDH, GEM, GET1, GJB2, GLRX, GNG12, GNPDA2, GPAT4, GPC6, GPR132, GRK3, GSKIP, GSTO1, GTF3C6, GTSE1, GULP1, HAUS6, HEATR3, HECTD2, HEY2, HINT1, HMCES, HMMR, HSPE1, IDH1, IDS, IFI16, IGF1R, IGFBP3, IGFBP5, INTS8, IQCE, ITGA1, ITGA5, ITGB1BP1, ITPKB, ITPR1, ITPR2, IWS1, KANSL1, KATNIP, KDELR1, KDM2B, KIAA1958, KIF1A, KIRREL3, KLF3, KLHDC2, KRR1, LAMC2, LATS2, LCLAT1, LCORL, LDHA, LGALS1, LGALS3, LMAN2L, LMO7, LOX, LRRC37A3, LUC7L3, LZIC, MAF, MAGED1, MAML2, MAN1A1, MAPRE2, MARCHF5, MARS2, MAX, MBOAT1, MCM10, MCM8, MDK, MDM2, ME2, MECP2, MED14, MED17, MED21, MFAP3, MICALL2, MIER1, MIF4GD, MIGA1, MIMS1, MKLN1, MLLT11, MMP14, MND1, MPHOSPH8, MSX1, MT-ND1, MT2A, MTCL1, MTMR3, MTR, MTX2, MYOF, N4BP2, NAA25, NAGA, NBEA, NDRG1, NDST1, NDUFB10, NDUFB3, NECAP1, NECAP2, NEK3, NELFCD, NFIL3, NFYB, NFYC, NHP2, NOMO1, NOMO2, NOMO3, NOP53, NPTN, NR1D2, NR2F2, NRXN3, NTMT1, NTSR1, NUP85, ORMDL2, OXR1, P4HA2, PARG, PARP14, PARP4, PCBD2, PCNT, PDCD11, PDIA5, PDIA6, PDK1, PEA15, PES1, PEX14, PFKP, PGK1, PHF3, PHKA1, PIAS3, PILRB, PKIG, PKNOX1, PLAUR, PLCE1, PLEKHM2, PLEKHO1, PLIN2, PLOD1, PLXNA2, PM20D2, PMPCB, POLR1H, PPCS, PPP1R10, PPP1R2, PPP1R7, PPTC7, PRDM8, PRIM2, PRKCSH, PRKG1, PRMT1, PRRC2A, PSMB1, PSMD9, PTDSS2, PTGR3, PTHLH, PTPN1, PTPN14, PTPRN, PUM3, PWWP3B, R3HDM1, RAB5A, RAD18, RAF1, RALA, RASA2, RBM15B, RBM20, RBM38, RCAN3, RGS16, RHOG, RIMS2, RMDN1, RMND5B, RNASEH1, RNF11, RNF145, RNF213, RNF216, RNF4, RNGTT, RNPEP, RORB, RPL14, RPL28, RPL30, RPL34, RPL41, RPL5, RPL9, RPS19, RPS29, RPS7, RRP15, RSL24D1, RSRP1, RTN4IP1, RUMY1, S100A4, S100A6, SAMHD1, SANBR, SCFD2, SDK1, SEC11C, SEC24D, SGCB, SGMS1, SGO2, SH3GL1, SH3RF1, SIPA1L2, SKA2, SLC15A4, SLC17A5, SLC18A2, SLC2A1, SLC2A3, SLC30A1, SLC35A4, SLC36A1, SLC39A11, SLC39A6, SLC4A1AP, SLC9A9, SLU7, SMC3, SMIM3, SMOC1, SNAI2, SNX19, SNX25, SNX30, SOAT1, SORT1, SP2, SPATA7, SPRY2, SRP72, SRSF4, SRXN1, SSB, SSH1, SSH2, SSX2IP, ST13, STC1, STIM2, STIMATE, STIP1, SUSD5, SYMPK, TAGLN3, TAX1BP1, TAX1BP3, TBC1D9B, TDP2, TET1, TFAP4, TGFBI, TGFBR1, THG1L, THNSL2, THRA, TM9SF4, TMCC1, TMED4, TMEM14B, TMEM168, TMEM70, TMSB4X, TMUB2, TNFRSF11B, TOLLIP, TOR3A, TP53BP2, TP53RK, TPBG, TPK1, TPM1, TSLIG3A, TTBK2, TUBB3, TXNDC15, UBA52, UBE2C, UBTD1, UBXN7, UCHL1, URB2, UTP14C, VPS13B, VPS25, WIPI1, WSCD1, XBP1, XTBD1, YEATS2, YTHDF2, ZC3H18, ZDHHC13, ZDHHC2, ZFHX4, ZNF174, ZNF184, ZNF239, ZNF248, ZNF25, ZNF280C, ZNF395, ZNF521, ZNF623, ZNF638, ZNF655
